Source: Rummagene, which extracts columns of genes from supplementary tables. Genes are given as human symbols even where the study used another organism, and not in the table's order.

Genes (839): BTLA, LHFPL6, ITGB2, RGS18, DEPTOR, LZTS3, CYP26B1, ARHGAP15, CD27, TSHZ2, FAP, EPHA3, ARHGAP20, KCNJ3, TNFAIP3, H2BC17, NLRP6, SLC34A1, PI15, GAB3, TRAF1, PLEKHG2, PLEKHG1, CD55, TNFRSF13C, SULF1, MATN2, H3C3, PLAAT2, MRC2, HAS2, CHST13, GLIPR2, VAV1, FKBP10, ZEB2, SLC9A9, HCST, ADRB1, ADH1B, DOCK10, EMILIN2, SMAP2, ST8SIA4, HP, TMEM154, PXDN, CAPN6, DIO2, REEP6, PALM3, BIRC3, CXCR4, MFGE8, MYO7A, GYPC, VCAN, UBASH3A, BCL2L15, ITGAL, GALNT5, TRPA1, PRR15L, GRM1, AOAH, SLAMF7, ELMO1, PIK3R5, CCDC102B, SLC6A19, CNR2, DERL3, CRB3, CPE, CFH, NR4A2, ACTRT3, CYBB, TRNP1, RFTN1, CIITA, GNG2, XYLT1, TLR2, ELF5, STAMBPL1, NFKBID, BCL11A, TGFBI, BCL11B, ABCA8, CCR2, CCDC3, TACC3, GMIP, OR2I1, FCRL5, HK2, SCAMP5, SYT15, CCL3, BLK, SLC22A13, INPP5J, CD300A, SNX20, CEP85L, HCLS1, ACOT7, ABCA9, PDF, FAIM2, CYTH4, ADCY3, ANK2, SRGN, CD84, CSF1R, RCAN3, CRLF1, PLXND1, CRYAA, FLI1, SELP, PTAFR, SLIT3, NRXN2, ADRA2A, MAP1B, CD4, IRF8, APOL1, RUNX1T1, BEND4, SLC35B4, ALOX5, DENND3, ARHGAP45, KIF21B, PLXNA4, APOBEC3G, PLEK, DNAJB11, KCNK13, NEGR1, NUAK2, RTN4RL2, IL7R, TMEM156, FCER1G, EVI2B, DAPP1, ADGRG5, MS4A6A, MS4A2, PTPN22, PFN3, LZTS1, ABCA6, ADGRE2, CD1E, LILRB5, TGFB2, GK, SYT10, NFAM1, PAG1, STK17B, RAP1GAP, HRH1, CELF2, RASSF5, LY9, PRKCQ, RNASE1, PDE4B, PRDM16, H3C1, CD72, FBLN2, NELL2, SP140, CALHM2, RAC2, RIMS3, LUM, DOK2, TPSAB1, FBN1, MZB1, CX3CR1, INPP5D, FOXI2, PHACTR1, PRKCB, NFATC4, TMEM131L, CXCL8, MYO1G, HLA-DQB1, ACOT12, C3AR1, IL12RB2, BTK, FAT3, ITPR3, STK10, IL10, JAK3, PHF21B, NAV3, CDH11, FBXO2, SLAMF1, SLC37A2, DDIT4L, NPY1R, HLA-DQA1, PDK1, TAGAP, REN, SLC15A1, LRRK1, FHL1, IRF4, SOWAHA, FAAH, ABCA13, STAT4, HSH2D, ILDR2, P2RY10, NTM, SYNPO2, IL4R, CRIPTO, THEMIS2, AREG, SVOPL, RHBDF2, CLEC2D, SPECC1, HABP4, CHST15, KCNA3, CBLN3, IKZF1, NEURL3, LSP1, COL5A2, RNF183, CD48, GPR174, ARHGEF38, RNF125, CD6, GFRA1, HMGB2, IRAK3, P2RY8, SLC25A48, SERPINF1, ATP6V1C2, NLRP1, CRISPLD2, LOC102724159, TESC, IL1B, SLC25A10, RTKN2, MEI1, RUNX1, INHBA, PGPEP1, APCDD1L, JCHAIN, DGKA, TBC1D10C, SALL3, BIN2, SLC34A3, CD38, ST6GALNAC2, F2RL3, NELL1, PLPP7, IL10RA, ADGRA2, ITGAX, GLIS1, RASSF2, S100A6, EMP3, TMEM255A, DOCK2, AGR2, H2AC11, SLA, ACTN1, MPPED2, GCNT3, CD22, CD8A, MILR1, SLFN5, MSX1, RBPMS2, MX2, FERMT3, ANGPTL1, CYTIP, FGD2, CD96, NTN1, GDPD3, ICOS, SPTBN2, CD79B, SLC25A30, LOXL2, RASSF10, MS4A4A, RUBCNL, C1QA, EREG, HLA-DMB, FXYD5, RTN1, SFMBT2, P2RY13, LRP1B, ABCA12, KLHL6, TCL1A, ASPNAT, SLPI, TIAM1, SAMD5, SNTA1, NIBAN1, DLL4, SLC26A1, TPSB2, SLC4A1, H2AC14, UAP1L1, SIGLEC6, VWA5B1, EMB, COMP, CD247, RPL28, IL16, ENAM, GPX8, DUSP4, JAML, CCR6, PRDM8, ARHGEF2, LOC102723475, FCRLA, C1QB, PCSK7, AHR, AGAP2, SEMA3A, UPP2, SH2D1A, KALRN, LILRB1, MISP3, GAPT, CD1C, FCER1A, TRAT1, PLAC8, BASP1, CD8B2, PAPPA2, GGT5, IKZF3, ZFAND2A, GPAT3, SLC31A2, RGS1, APBB1IP, CD244, AXL, SLFN11, EPB41L2, RCSD1, COL14A1, POU2AF1, ACSL5, RNASEH2B, SIT1, P2RX7, CCDC183, AFF3, PSD3, NLRP3, FCHSD2, PDLIM1, BICDL1, AKNA, TNFSF8, CNTNAP5, GZMK, HLA-DPB1, PLAUR, NXPH2, DKK3, CHST11, ADGRE5, IGLL5, CD69, TNC, TMEM178A, HLA-DRA, SCEL, CEMIP, FSTL1, PYGM, NALCN, GASK1B, CCL21, TNFRSF1B, HEPACAM2, TMSB4X, THY1, CHODL, FHL5, TMEM213, THEMIS, C1orf162, COL15A1, REL, CCL3L3, NR4A3, LCK, ABCC9, AFM, CCL19, LMOD1, RASAL3, ITGAM, BRCA2, CYRIA, GNA14, PLB1, FAS, MMP9, ADAM28, STING1, PRDM1, PIK3CG, SMCHD1, CADM3, FUT6, PROX1, CLEC7A, CD3E, PSTPIP1, ZNF331, FIBIN, MCCD1, LTB, CLEC2B, ST8SIA5, LOC102724023, HLA-DPA1, TRPM2, AMDHD2, FLNA, PARVG, DGAT2, GABRP, CSF2RB, TLR8, TENM3, ACP5, PTPN7, SLC1A3, TSC22D3, PRF1, RGS10, PAIP2B, ALOX5AP, FZD5, PREX1, MARCHF1, H2BC12, H3C2, ANXA2, TLR10, ISLR, SAMHD1, ADAMTS12, TYRP1, KRT23, PARP15, H2BC7, TRIM22, GRIN2A, NUAK1, ATP8B2, DCN, CD37, PTPRE, SNED1, ISG20, TGFB3, APOLD1, RPL12, ARHGAP30, SAMSN1, APCDD1, PCOLCE, UGT3A2, LOXL1, DACT1, TMSB10, EPN3, SLFN13, SLC7A8, NCKAP1L, TYROBP, PTPRC, PRR35, CD226, CD53, FCRL1, BMAL2, BANK1, ARHGEF6, CD163L1, CD209, ADCY7, KCNJ8, CD86, P2RX5, FGF9, TNFSF15, PPP1R18, IL1R1, SH2B3, GNA15, HHIP, ENTPD8, FYB1, CYP1B1, MIS18BP1, FMNL1, SPN, ZNF831, CCL5, ADAMTSL2, LAIR1, DCLK1, CPA3, LST1, PLCB1, LPAR1, CD52, CASP1, MKI67, SLAMF6, KCNS1, PDLIM3, CD28, ADAMTSL3, FHL2, TLR6, PLCB4, GALNT16, WNT10A, VIM, GAS7, ITK, TMC8, COL4A4, FIGNL2, MICAL2, SMIM32, PID1, LAMC2, MAP4K1, MEIS2, VDR, CARD11, LAT2, SLC44A5, RUNX3, CD3G, CCDC51, SASH3, DHRS4, ALDH1A3, HS6ST3, CASTOR2, CXCL6, CSF2RA, FPR3, FMO2, FBN3, IL2RB, RHOH, TMEM150B, UCP2, RPL27A, FCGR2A, TNF, ROBO1, TUBB6, CD3D, CCND2, BCAT1, ANGPTL2, SELPLG, PARP8, C7, LILRB4, UBASH3B, ITGA4, PWP2, CTSS, CTLA4, LHX6, DRICH1, CLEC10A, CMTM4, KL, RBP1, FKBP5, MNDA, RPL39, MRC1, LAPTM5, C1QC, IL33, PYHIN1, LCP1, CPS1, EEIG2, SELL, SLFN12L, SCML4, FGG, DEF6, RBMS3, RIPOR2, SIGLEC10, GPSM3, LIMD2, LY86, FST, FCGR2B, ECM1, POU2F2, ACKR1, HOMER3, FLRT2, ARHGDIB, CAMK4, PTGS1, PCDH18, ASPG, HDAC9, GSTA2, OLFML2B, RNF157, CD5, CD163, RASGRP2, ELFN1, WDFY4, LGALS1, ATP2A3, MS4A1, CD19, ENTREP1, NIBAN3, PLPPR4, GAL3ST3, MPEG1, CORO1A, C10orf62, ARHGAP25, UNC13D, ANXA9, HSPA6, DDTL, FGR, TBXAS1, IFI16, FANCD2, GLIPR1, SLC52A3, LMNB1, CD68, GBP5, ACAN, PROM1, TBX2, KIF6, GPR183, SPI1, GRAP2, MS4A7, XCR1, CCR7, STAB1, FCRL2, SPIB, LAX1, TMEM132E, AHNAK2, ADAM8, NFE2L3, FCN1, MFAP5, ZAP70, SYTL3, SPHK2, CAMK1D, LGALS9, NEFL, CAPN8, STK4, CD180, TESPA1, RAB17, NGFR, IL2RA, CPED1, PRRX1, AMPD1, SIRPB2, ARHGAP9, NNMT, WAS, ANTXR2, EMILIN1, HLA-DOB, EMX1, MAPT, HCK, ZFHX4, SPDYA, CD2, ZFPM2, TRIM71, GRK3, C16orf54, FCMR, OTUD1, FKBP11, CD44, ADAMTS10, GPR132, LCP2, PFKP, SRXN1, CST7, LYZ, PTPN20, PLEKHB1, PLCB2, DNASE1L3, TIMP1, ACAP1, APOBEC3C, PSORS1C1, CENPU, ARRDC2, RUNX2, F12, CSDC2, FOLR2, RNASE6, LYN, PTGFRN, VSIG4, PCDH10, CCL4, TFPI2, MYO1F, PTPN6, FANCA, TPRN, ADAM12, C10orf67, HS6ST1, ANKRD44, PIM2, EBF1, SLC29A4, POF1B, PAX5, SOSTDC1, LRRC19, SACS, LDLRAD4, ABCC2, C1QTNF1, RGS2, MOXD1, ADAMTS15, GATD3, RNF144B, LAMA2, ADAM19, SLC10A2, FCRL3, PTN, DUSP2, ABTB3, FGF7, SLCO3A1, IL21R, GUCY1A1, TMPRSS4, CD79A, NCF4, TMEM273, PRLR, PTGER4, CACFD1, SEL1L3, KY, NFATC2, APOB, IL2RG, ANXA1, SPESP1, RASA3, CCR4, GPR65
Column: DataSheet1.xlsx-Supplementary_Table_2-ENSGID

Genes (840): ASPG, ILDR2, POU2AF1, RPL27A, VAV1, LOXL2, ATP8B2, PRR15L, GALNT5, PLEKHG2, GRAP2, FCHSD2, SYT15, ZFPM2, STK10, NR4A3, PTPN7, FMO2, PDLIM3, LZTS3, IL21R, SPTBN2, DDTL, HLA-DPB1, CD55, CSF2RB, TMSB10, SLC31A2, FAIM2, ACAP1, PTGER4, P2RX7, PHACTR1, LAMA2, PLEKHB1, CCL21, LDLRAD4, H2AC14, MRC1, C1QC, SAMHD1, PDLIM1, MFAP5, REN, GAL3ST3, TPSB2, FCMR, NAV3, SASH3, CCL5, FBN1, NLRP3, MAP1B, HOMER3, COL5A2, RNF183, RTN4RL2, PTN, RNASE6, CD2, FYB1, MYO1F, GPX8, PLXND1, RASAL3, SULF1, RNASEH2B, ADAMTS15, FST, CELF2, SLFN12L, WAS, STK4, PFN3, CEP85L, FHL5, RUNX1, CNR2, DEF6, SLC22A13, PAX5, FGF7, PDF, CCDC3, REL, CD28, RAB17, GRIN2A, LMOD1, STAB1, PI15, RAC2, ABCA13, ST6GALNAC2, APOL1, ADRA2A, SLC10A2, MS4A2, FBXO2, APCDD1L, TBXAS1, NEURL3, RAP1GAP, H2BC7, CYP26B1, MICAL2, RHBDF2, RNASE1, CCL3L1, ZFAND2A, KRT23, CXCL8, TPSAB1, TMEM178A, P2RY10, SCML4, SLC25A10, COL4A4, CASTOR2, RIPOR2, SLC4A1, NFE2L3, LCP2, GPR132, PROX1, HCST, CD48, CD1C, CD3D, TRPA1, ADH1B, PREX1, STK17B, DEPTOR, CRB3, TSHZ2, DLL4, LHX6, HCLS1, SMCHD1, SPHK2, CHODL, AMPD1, FHL1, IL7R, MAP4K1, PAG1, MMP9, RASSF2, AKNA, LOC102724023, SPESP1, ITPR3, IKZF3, SP140, FOXI2, SLCO3A1, SMIM32, TENM3, THEMIS2, TSC22D3, RBP1, TNFRSF13C, FKBP10, SACS, SAMSN1, RUNX3, PTPN22, CD37, SRGN, ZFHX4, ACKR1, IGLL5, CD79B, SLAMF7, GYPC, EEIG2, PLXNA4, TRPM2, NCKAP1L, GBP5, KCNA3, CHST11, KY, EMB, TNFAIP3, IL2RG, SPDYA, BMAL2, CAPN8, TMC8, HS6ST3, CD86, GPR65, ARHGAP15, DKK3, F12, RTN1, CCDC102B, CCDC51, RUNX1T1, LRRC19, RGS18, CD180, H2AC11, IL16, H2BC12, TMEM150B, PTAFR, SELP, TGFBI, MAPT, LOC102723407, ADAM12, ACSL5, TRAF1, PARP15, LAIR1, NIBAN1, CLEC2D, CD226, FLI1, ACAN, TNC, PSD3, HSH2D, GNA14, CSDC2, CCR6, APCDD1, CD5, AMDHD2, ABTB3, FANCD2, AFM, EPHA3, FBLN2, TMEM273, NLRP1, CD209, TMSB4X, LUM, LAPTM5, HS6ST1, ARHGAP45, CPED1, UNC13D, FCN1, UPP2, TPRN, LZTS1, MYO7A, LGALS1, ARHGEF6, APOBEC3G, ALOX5AP, PDK1, BCL2L15, EMILIN1, NFATC2, PLAC8, FCER1A, CRIPTO, CEMIP, SEL1L3, CD96, LHFPL6, CCL19, FPR3, CXCL6, VWA5B1, GNA15, CALHM2, H3C1, MPPED2, ADGRG5, SLC1A3, FGG, RASSF5, SLC15A1, LY9, STAMBPL1, TRNP1, COL14A1, GALNT16, FCER1G, MS4A1, ALDH1A3, MS4A4A, LAMC2, CRYAA, MCCD1, GMIP, KCNJ3, SRXN1, PSTPIP1, PIM2, TBC1D10C, ARRDC2, RBMS3, CD4, PWP2, SH2B3, PTGFRN, TCL1A, IL12RB2, AXL, P2RX5, LIMD2, IRAK3, LOC102724159, ADGRE2, UAP1L1, VIM, GPR174, PPP1R18, PRDM16, CHST13, ARHGEF38, RPL39, POU2F2, LILRB1, IL1R1, IL33, FGR, FAP, SLC7A8, UBASH3B, DOCK2, PTPRE, TLR6, JAK3, PLCB1, SALL3, NEGR1, PCDH10, LMNB1, P2RY13, REEP6, TFPI2, BANK1, HAS2, INHBA, RIMS3, CD22, ITK, GUCY1A1, BIN2, ECM1, ADAMTSL3, CPE, RCSD1, CD52, LILRB4, ARHGAP9, SLFN11, GASK1B, TNFSF8, PLEK, TRIM22, ZNF331, HRH1, BLK, HLA-DRA, RPL28, UCP2, SYTL3, ADCY7, BIRC3, HP, JCHAIN, PXDN, OLFML2B, ABCA6, SLC34A1, ICOS, SNED1, CD6, ARHGAP30, PHF21B, S100A6, ARHGAP20, H3C3, CENPU, MISP3, HLA-DOB, FAAH, DGKA, CYRIA, SNTA1, ACOT7, CRISPLD2, TESC, CRLF1, PLCB4, PIK3CG, THY1, CLEC10A, NNMT, MKI67, DRICH1, OTUD1, APBB1IP, CD69, RGS1, IRF8, SPECC1, EPN3, GLIPR1, ADAMTS10, BASP1, C10orf67, PTPN6, ST8SIA5, LTB, CCL4, INPP5J, CPA3, STING1, CLEC7A, TMEM213, SLC37A2, RHOH, ABCA12, HCK, NFAM1, KIF21B, ACP5, C16orf54, CCND2, VCAN, ADRB1, JAML, GLIS1, AHNAK2, TNFSF15, AFF3, GATD3, NUAK2, GDPD3, HLA-DQA1, BRCA2, ZNF831, DCLK1, TMEM156, CSF2RA, CD244, DOK2, CD8B2, OR2I1, SELPLG, LGALS9, EREG, PFKP, TIMP1, SLC29A4, CD44, PLAUR, FERMT3, DOCK10, NELL2, BTK, RASA3, LOC102723475, IFI16, ANXA1, DNAJB11, IL4R, SLA, ADAMTS12, MYO1G, KALRN, MILR1, CCR4, LSP1, ABCA8, PRR35, SFMBT2, CCR7, ITGA4, CX3CR1, GAB3, BEND4, DDIT4L, PROM1, CASP1, XCR1, ANK2, DUSP4, ADAM28, PTPN20, ELF5, BCL11B, EMP3, SYNPO2, SIT1, FBN3, ROBO1, ADAM8, FCRL3, LYZ, MRC2, SNX20, PTPRC, ADGRA2, DCN, ADGRE5, PAIP2B, C10orf62, SOWAHA, FUT6, KCNS1, GNG2, HLA-DMB, ABCC2, DHRS4, CD163L1, TRAT1, ENAM, RFTN1, SLC25A48, STAT4, CHST15, SLAMF1, FAS, HABP4, DUSP2, ANTXR2, CORO1A, PLEKHG1, CD163, SYT10, CD247, ACOT12, NXPH2, CST7, ATP2A3, SLC34A3, TMEM131L, NRXN2, IL1B, C1QB, FSTL1, SLC26A1, C3AR1, CPS1, RNF125, LAT2, CD1E, LOXL1, EVI2B, SVOPL, ABCA9, LCK, MNDA, PCOLCE, FCRL2, WNT10A, HDAC9, MARCHF1, MZB1, GFRA1, CD72, GPSM3, CFH, FMNL1, KCNJ8, GRK3, GABRP, SLPI, COMP, ASPNAT, HLA-DPA1, ST8SIA4, P2RY8, C1QA, TMEM154, SH2D1A, CARD11, PRKCQ, CYTIP, PRDM8, TYRP1, POF1B, DNASE1L3, MPEG1, LCP1, H3C2, CMTM4, RUNX2, LAX1, PRRX1, MATN2, ISG20, FIGNL2, EMILIN2, IL2RB, FOLR2, SLAMF6, GK, LPAR1, NFKBID, AGAP2, CSF1R, FKBP5, RPL12, PYHIN1, AOAH, ITGAX, CACFD1, H2BC17, BCL11A, NLRP6, TGFB2, ACTRT3, TMPRSS4, NUAK1, MS4A7, ABCC9, CNTNAP5, SPI1, TESPA1, NIBAN3, ITGAM, RASGRP2, PAPPA2, IRF4, C1QTNF1, FGD2, SCEL, ALOX5, FAT3, RNF157, MEI1, ANGPTL1, ZEB2, RTKN2, MIS18BP1, CAPN6, PLAAT2, ITGAL, PRLR, SLIT3, SMAP2, DAPP1, ADCY3, EBF1, MEIS2, SELL, TAGAP, PYGM, PTGS1, DACT1, SLC44A5, CBLN3, ISLR, F2RL3, AREG, NGFR, ELMO1, LRP1B, SIGLEC6, SLFN5, CTSS, SPN, GRM1, SEMA3A, SLC35B4, ANKRD44, MSX1, TMEM132E, TNFRSF1B, DERL3, SLC9A9, IKZF1, KIF6, APOBEC3C, CD19, NCF4, NEFL, NPY1R, CCL3, TACC3, FCRLA, IL10RA, PDE4B, GAS7, ZAP70, CCR2, KL, NELL1, MS4A6A, ARHGAP25, ENTREP1, PLPP7, BTLA, ARHGEF2, AGR2, NTM, GPAT3, IL10, CLEC2B, SIRPB2, CYP1B1, PLPPR4, TLR10, RGS2, TBX2, COL15A1, HK2, SPIB, GCNT3, CD68, HEPACAM2, LST1, FLNA, ENTPD8, ITGB2, FCRL1, HHIP, FCGR2B, SERPINF1, TUBB6, FCRL5, CD38, APOB, CAMK4, GPR183, GGT5, SIGLEC10, XYLT1, HLA-DQB1, BCAT1, UGT3A2, FCGR2A, PALM3, ADAMTSL2, FLRT2, CAMK1D, PSORS1C1, BICDL1, FXYD5, ACTN1, PARVG, CD300A, PCDH18, TRIM71, TIAM1, VSIG4, ANXA2, NALCN, WDFY4, EMX1, GAPT, CD3G, APOLD1, CYBB, C7, HSPA6, DGAT2, TYROBP, RNF144B, TLR8, UBASH3A, HMGB2, CD53, CD79A, MFGE8, ANXA9, ADAM19, CD3E, PCSK7, CCDC183, NR4A2, ANGPTL2, DIO2, RBPMS2, CIITA, FIBIN, TGFB3, FANCA, LY86, SLC6A19, FKBP11, RASSF10, SOSTDC1, LILRB5, CD84, CD8A, KLHL6, ELFN1, PID1, FHL2, RCAN3, CD27, CTLA4, C1orf162, PGPEP1, PRDM1, MX2, IL2RA, CXCR4, SLC25A30, SAMD5, GZMK, SCAMP5, GLIPR2, RGS10, SLC52A3, THEMIS, INPP5D, FGF9, SLFN13, PLCB2, PRF1, CYTH4, PARP8, EPB41L2, RUBCNL, CDH11, LYN, ARHGDIB, NTN1, ATP6V1C2, PRKCB, CADM3, TMEM255A, FZD5, AHR, MOXD1, TLR2, TNF, GSTA2, LRRK1, PIK3R5, KCNK13, DENND3, NFATC4, PLB1, VDR
Column: DataSheet1.xlsx-Supplementary_Table_2-Gene_Name

Genes (46): HCLS1, CD86, CD8A, EREG, TIMP1, IL2RA, MAP4K1, ZAP70, HLA-DQA1, CD3E, PTPRC, FGR, IL2RG, LTB, CCL5, PRKCB, ITGB2, IL2RB, ST8SIA4, IL16, GPR65, IRF8, CCL4, FYB1, IL1B, CD79A, TNF, NLRP3, CCR2, ITK, MMP9, IRF4, STAT4, ITGAL, CD4, PRF1, CCL19, CTSS, LYN, CD2, TLR6, LCP2, HDAC9, CD96, SRGN, INHBA
Column: DataSheet1.xlsx-Supplementary_Table_4-ALLOGRAFT_REJECTION

Genes (25): INHBA, TRAF1, NR4A2, DUSP2, IL7R, CXCL6, IL1B, TNC, BIRC3, GPR183, CCL5, PTPRE, DUSP4, AREG, CCL4, PLAUR, REL, TLR2, TNFAIP3, PDE4B, CD69, PLEK, TNF, CD44, PTGER4
Column: DataSheet1.xlsx-Supplementary_Table_4-TNFA_SIGNALING_VIA_NFKB

Genes (43): HRH1, IL10, IL1B, LCK, CXCL8, SELL, RNF144B, TNFRSF1B, SLAMF1, CCR7, TIMP1, LYN, INHBA, LPAR1, IL4R, HAS2, RGS1, EMP3, AHR, IL2RB, PDE4B, GNA15, LCP2, CD55, GPR132, STAB1, PTPRE, CD48, PTGER4, KCNA3, CXCL6, CYBB, EREG, CD69, PLAUR, PIK3R5, P2RX7, IL7R, TLR2, NLRP3, IL10RA, CCL5, GPR183
Column: DataSheet1.xlsx-Supplementary_Table_4-INFLAMMATORY_RESPONSE

Genes (24): TNFAIP3, EREG, LCP1, MAP4K1, LAT2, IL2RG, IL7R, DOCK2, GYPC, CD37, IKZF1, GUCY1A1, MMP9, PRDM1, LAPTM5, PLAUR, HDAC9, CTSS, CXCR4, TNFRSF1B, BIRC3, IL10RA, IL1B, CSF2RA
Column: DataSheet1.xlsx-Supplementary_Table_4-KRAS_SIGNALING_UP

Genes (21): C1QC, CTSS, ITGAM, DOCK10, PIK3CG, GZMK, PIK3R5, CD55, TNFAIP3, PLAUR, CCL5, PLEK, LYN, TIMP1, CFH, SH2B3, CASP1, TFPI2, WAS, C1QA, LCP2
Column: DataSheet1.xlsx-Supplementary_Table_4-COMPLEMENT

Genes (29): RHOH, CTLA4, IL2RB, IL10RA, TRAF1, CD48, IRF4, IRF8, CST7, LTB, CCR4, SELP, HK2, CD86, ADAM19, CD79B, ECM1, CD44, ICOS, TNFRSF1B, TIAM1, GPR65, IL4R, AHR, GLIPR2, IL2RA, SELL, CCND2, IL10
Column: DataSheet1.xlsx-Supplementary_Table_4-IL2_STAT5_SIGNALING

Genes (19): MARCHF1, IL2RB, IRF8, STAT4, CD69, HLA-DQA1, LCP2, CFH, IL10RA, CCL5, SLAMF7, ST8SIA4, SAMHD1, PDE4B, TNFAIP3, IRF4, CSF2RB, CD86, ISG20
Column: DataSheet1.xlsx-Supplementary_Table_4-INTERFERON_GAMMA_RESPONSE

Genes (14): LTB, TLR2, PIK3R5, CSF2RA, IL2RA, CD38, IL2RG, CD44, CSF2RB, TNFRSF1B, IL1B, TNF, ITGA4, IL4R
Column: DataSheet1.xlsx-Supplementary_Table_4-IL6_JAK_STAT3_SIGNALLING

Genes (48): S100A2, UQCRHL, AP1S1, PCP4, DNAJC19, GSTM3, CBR1, CLDN16, RALYL, SLC12A1, BEX2, TMEM52B, HSPA2, ARHGAP24, UQCC5, TMEM207, TCEAL9, HIBADH, DEFB1, UCHL1, PPP1R1A, ASRGL1, TSPAN8, TUBB2B, SLC25A4, FECH, DUSP9, TYRP1, IVNS1ABP, C16orf89, GPC5, UMOD, MOCS2, NUDT4, GNAI1, SMS, MT1E, MTURN, KCNJ1, NDRG2, CSRP2, EFHD1, ARRDC3, SERPINA5, USP2, FABP3, KNG1, TCIM
Column: DataSheet1.xlsx-Supplementary_Table_6-LOOP_OF_HENLE

Genes (48): HSPA2, SLC25A5, PCP4, TMEM52B, TUBB2B, TYRP1, SMS, CSRP2, ARHGAP24, PPP1R1A, KCNJ1, S100A2, DNAJC19, SLC25A4, UMOD, DUSP9, DEFB1, EFHD1, MRPS6, FABP3, CLDN16, HIBADH, PRDX2, MPC1, CHCHD10, RALYL, PRDX3, GPC5, ENO1, PEBP1, UCHL1, CBR1, CD24, FXYD2, ATP5MC1, CKB, GSTM3, USP2, BEX2, IDH2, UQCRHL, KNG1, CYCS, LDHB, ECI2, SLC12A1, NUDT4, C16orf89
Column: DataSheet1.xlsx-Supplementary_Table_6-THICK_ASCENDING_LIMB_OF_LOOP_OF_HENLE

Genes (48): KHK, MSRA, DPEP1, SHMT1, DDC, SPP1, APOE, CRYAB, CLTRN, AK4, MT1G, PDZK1IP1, SERPINA1, AKR1C3, GSTA2, LGALS2, PCK1, BHMT, DPYS, ACSM2B, AGMAT, PDZK1, RIDA, GATM, DAB2, PEPD, FABP1, HPD, BBOX1, S100A1, UGT2B7, GSTA1, MIOX, CXCL14, ALDOB, GLYATL1, BKGD, RBP5, CMBL, ASS1, NAT8, AKR1A1, GPX3, PRAP1, TMEM176A, APOM, GLYAT, SLC22A8
Column: DataSheet1.xlsx-Supplementary_Table_6-PROXIMAL_TUBULE

Genes (48): RGS5, SOD3, MCAM, NOTCH3, EDNRA, CAV1, PDGFRB, MAP1B, CPE, PLN, WFDC1, NRGN, CSPG4, HIGD1B, FRZB, MTHFD2, KLHL23, LBH, PARM1, LMOD1, ECRG4, PGF, PLAC9, TPM2, MFGE8, CRIP1, TAGLN, ACTA2, C11orf96, COXFA4L2, SLIT3, CSRP2, GUCY1A1, MYL9, BGN, FXYD1, COX4I2, ISYNA1, PTN, NEXN, LGI4, NTRK3, GJA4, MYH11, FHL5, CRISPLD2, CNN1, RERGL
Column: DataSheet1.xlsx-Supplementary_Table_6-MYOFIBROBLAST

Genes (48): ALDOB, BKGD, GLYAT, SPP1, SLC22A8, SHMT1, UGT2B7, AKR1A1, FABP1, GSTA2, PDZK1IP1, ANPEP, CMBL, SLC22A6, CXCL14, CUBN, GPX3, ASS1, BHMT, PCK1, ACSM2B, DDC, APOE, AKR7A3, AK4, AGXT2, NAT8, PEPD, PRAP1, LGALS2, GATM, AGMAT, BBOX1, PDZK1, DPYS, MIOX, CRYAB, SUCLG1, KHK, CLTRN, GSTA1, RIDA, DPEP1, GLYATL1, HPD, FBP1, SLC13A3, SERPINA1
Column: DataSheet1.xlsx-Supplementary_Table_6-DISTINCT_PROXIMAL_TUBULE_2

Genes (48): LUM, CCDC80, ISLR, MFGE8, C1R, OLFML3, CCN2, MMP2, AEBP1, CFH, RCN3, SERPINF1, SPON2, CRISPLD2, COL14A1, COLEC12, DCN, SRPX, PCOLCE, TAGLN, C7, COL3A1, DKK3, CFD, COL1A2, COL1A1, OMD, C1S, COL16A1, CTSK, MFAP4, APOD, FBLN1, COL8A1, FSTL1, PRELP, BGN, GLT8D2, PAMR1, COL6A2, TGFBI, APCDD1, ADH1B, CPXM1, OGN, SFRP2, IGFBP6, OSR2
Column: DataSheet1.xlsx-Supplementary_Table_6-FIBROBLAST

Genes (46): CDH6, TNC, ADGRG6, TNFRSF12A, ALKAL2, CLDN3, CYP1B1, NUPR1, UGT2A3, PDZK1IP1, ACSM2A, CTTNBP2, PALLD, RASSF4, ITGB8, DCDC2, BICC1, HSPB8, VCAM1, SPOCK2, PKHD1, CYP3A5, TMEM98, MMP7, GPC4, SERPINA1, PRUNE2, PROM1, CCDC198, MT1F, SLC22A2, PAPLN, ABCC3, ANK3, CDH2, SPON2, ABCB1, PIGR, PAWR, CRYAB, DIXDC1, RHEX, RERG, CLDN1, UGT2B7, RBBP8
Column: DataSheet1.xlsx-Supplementary_Table_6-DISTINCT_PROXIMAL_TUBULE_1

Genes (45): S100P, SNCG, ISG15, UPK3B, LEAP2, SMIM22, SPINK1, IDH1, REEP6, IL17RA, INSIG1, FXYD3, SNX31, UPK1A, SCUBE2, BCAS1, ST3GAL5, UPK1B, BST1, SPTSSB, KSR2, DHRS2, OVOL1, HMGCS1, RND1, HMGCS2, IFI6, VGLL1, IL1RN, ANXA9, B4GALT4, DUSP5, ARL14, ENTPD3, SPMIP8, CCL15, MX1, TMEM97, PHLDA2, FBLN1, GATA3, VSIG2, MGST1, PSCA, HPGD
Column: DataSheet1.xlsx-Supplementary_Table_6-TRANSITIONAL_EPITHELIUM_OF_URETER

Genes (46): WFDC2, SPINT2, PAX8, SLPI, CHL1, S100A14, CYS1, KRT7, WNT10A, CXCL14, LIX1, ELF3, PFKFB3, TMEM176B, DEGS2, TMEM176A, GPNMB, KIF12, CLDN7, MMP7, EPCAM, POU3F3, IGFBP2, CLDN3, SLC5A3, PLEKHH2, CPVL, AKR1C1, SERPINA1, CLDN10, CRYAB, SOD3, TMPRSS4, TNFRSF12A, ITM2C, PKHD1, SPP1, IRX2, CLU, PROM1, CLDN4, TACSTD2, EPS8L2, CLDN19, PAX2, PERP
Column: DataSheet1.xlsx-Supplementary_Table_6-EPITHELIAL_PROGENITOR_CELL

Genes (47): IGFBP4, MEF2C, MARCKS, CCL14, RAMP2, CEACAM1, TM4SF1, GPM6A, ENG, F2R, RAMP3, CCL23, COL3A1, IFI27, HLA-DRB5, NOSTRIN, PMP22, TMEM88, HLA-DPB1, TFPI, DNASE1L3, HSPG2, PRCP, ACKR1, RNASE1, HYAL2, RGCC, CLEC14A, FN1, MMRN2, EDIL3, VCAM1, SLC2A3, THBD, CAVIN2, PLAT, VIM, TFF3, PLVAP, FAM167B, ADGRL4, SELP, TM4SF18, FABP5, VWF, HLA-DPA1, LRRC32
Column: DataSheet1.xlsx-Supplementary_Table_6-ASCENDING_VASA_RECTA_ENDOTHELIUM

Genes (47): TMEM88, HLA-DRA, CA4, ESM1, RGCC, PRSS23, SH3BP5, CEACAM1, CD93, EPAS1, HLA-DPA1, AKAP12, A2M, PTPRB, DNASE1L3, PECAM1, RAMP3, VWA1, IFI27, TM4SF18, ENG, PLVAP, IGFBP4, EMCN, SLCO2A1, ETS1, RNASE1, LIFR, GMFG, APOLD1, CALCRL, MEF2C, PMP22, CCL14, HLA-DQB1, HLA-DQA1, GIMAP7, FN1, HLA-DPB1, FAM167B, HSPG2, FLT1, TMEM204, NOTCH4, SLC2A3, SPARCL1, CAVIN2
Column: DataSheet1.xlsx-Supplementary_Table_6-PERITUBULAR_CAPILLARY_ENDOTHELIUM_1

Genes (48): SLC6A6, SOX17, AQP1, ELN, PHLDA3, JAG2, ATP13A3, ADGRL4, IGF2, EDN1, CD93, MAP1B, LTBP4, ADAM15, KCTD12, KCNN3, PALMD, VIM, OLFM3, CXCL12, CD34, DPYSL3, EMP3, LTC4S, ICAM2, CCDC3, NES, CD109, SERPINE2, CRIP1, TSPAN2, CAVIN3, CAVIN1, THBD, PI16, ADAMTS6, MMP2, PPP1R14A, CLDN5, FAM107A, CAV1, TIMP2, SSUH2, DOCK9, CHRM3, ITGB4, ABI3BP, IL32
Column: DataSheet1.xlsx-Supplementary_Table_6-PERITUBULAR_CAPILLARY_ENDOTHELIUM_2

Genes (46): ITGA8, BTNL9, GIMAP7, TSPAN7, FKBP5, RBMS1, SLC14A1, SOST, SGK1, EPAS1, MEIS2, LDB2, NRP1, CEBPB, MGP, RIPOR2, TMEM204, FLT1, PLAT, EMCN, SLCO2A1, GIMAP8, ESM1, SYNE1, KDR, GMFG, CRHBP, SH3BP5, COL4A2, AQP1, ROBO4, CMTM8, PTPRB, NOSTRIN, ARRDC2, NTN4, HECW2, TGFBR2, EHD3, IL33R, PRX, RPGR, ITPRIP, FGL2, FCN3, F8
Column: DataSheet1.xlsx-Supplementary_Table_6-GLOMERULAR_ENDOTHELIUM

Genes (48): TIE1, CD93, NPDC1, PECAM1, EGFL7, PODXL, ENPP2, ADAMTS6, KCNN3, ADCY4, SPARCL1, CRIP2, IGF2, LEPR, A2M, TIMP3, FAM107A, SRGN, RAMP2, CAVIN1, ICAM2, CAVIN3, VIM, JAM2, ADAM15, UTRN, RNASE1, ADGRL4, DEPP1, CAV1, PALMD, SOX17, CLDN5, SEMA3G, IL32, FN1, CLEC14A, CD34, AQP1, IFI27, NOTCH4, RBP7, SLC6A6, TM4SF1, GPIHBP1, KLF2, SERPINE2, NHERF2
Column: DataSheet1.xlsx-Supplementary_Table_6-DESCENDING_VASA_RECTA_ENDOTHELIUM

Genes (47): ANXA4, PDE1A, ALDH1A1, CHCHD10, ATP6V1G3, PTGER3, RACGAP1, SPINK1, ADTRP, ATP6V1B1, SLC26A7, IDH2, SLC25A5, RCAN2, ATP6V1F, MPC1, CA2, ACAT1, FOXI1, IL18, FAM24B, ATP6V0D2, PFN2, ATP6V1C2, ARL4D, STAP1, TMEM213, SLC25A39, ERLN, SRARP, PLAAT4, PLEKHB2, GRB14, ATP6V1A, HIGD1A, FGF7, C12orf75, EPS8, LITAF, UQCRFS1, DMRT2, ARHGAP18, CKB, GMPR, FXYD2, ATP6V1D, LGALS3
Column: DataSheet1.xlsx-Supplementary_Table_6-INTERCALATED_CELL__INDISTINCT

Genes (47): PLA2R1, F3, PTGDS, BST2, TYRO3, CRB2, NDNF, ST6GALNAC3, PTPRO, SPOCK2, MYL9, MAFB, MXRA8, SPOCK1, SOST, ARMH4, NPHS2, SBSPON, PLTP, IGFBP2, FGF1, WIPF3, VIM, NTNG1, DCN, NECAB1, PDLIM2, PTGER4, APOD, PHACTR3, PODXL, FXYD1, TPPP3, TCF21, NPHS1, MRGPRF, NES, WT1, DDN, MME, TRIM54, PCOLCE2, AIF1, CLIC5, SPARC, HTRA1, ENPEP
Column: DataSheet1.xlsx-Supplementary_Table_6-PODOCYTE

Genes (45): KRT17, LCN2, CYP4B1, TMC5, KRT13, COXFA4L3, FXYD3, TNFAIP2, AGR2, IGFBP3, SPINK1, SFN, SNCG, TMPRSS4, S100P, KRT23, ANXA1, DUOX2, S100A9, PHLDA2, MUC4, KRT7, MDK, GPX2, ARHGDIB, SLPI, PSCA, FBLN1, BCAS1, DUOXA2, SMIM22, CRABP2, PDLIM1, ZG16B, C19orf33, HPGD, KRT19, CST6, TRIM29, ALOX5, TACSTD2, HLA-DPA1, SAA2, SAA1, CLIC3
Column: DataSheet1.xlsx-Supplementary_Table_6-PELVIC_EPITHELIUM

Genes (46): COBLL1, CPVL, EGR1, KRT19, HMGCS2, CA12, COL18A1, KCNJ1, SLC52A3, RHCG, PRR35, MYO1B, LHX1, CWH43, WNK1, EPCAM, ATP1B3, CYS1, TMEM178A, CLDN8, FAM171A1, SCNN1B, SERPINA5, AQP2, CLU, CDH16, SCUBE3, SCPEP1, TACSTD2, PIK3C2G, FOS, BTG2, SCNN1G, WSB1, CALB1, EMX1, GDF15, CADPS2, HES1, HSD11B2, PPARGC1A, RALBP1, SLC8A1, WFDC2, TFAP2A, TMEM52B
Column: DataSheet1.xlsx-Supplementary_Table_6-CONNECTING_TUBULE

Genes (46): ATP6V0D2, TBC1D14, ABCA5, IL18, APOC1, CLCNKB, DSG2, CLDN8, CLNK, RHBG, CA12, SDC2, TMEM213, CLCNKA, AQP6, ERLN, KIT, GRB14, SYT10, OXCT1, STAP1, APOE, BSND, FAM24B, TMEM101, SMIM24, EXOSC7, SLC4A1, SLIT2, SRARP, HEPACAM2, SLC26A7, ESRRG, ADGRF1, DMRT2, RHCG, SEMA3C, C12orf75, ATP6V1C2, TMEM61, PACRG, ERP27, ATP6V0A4, HSD11B2, ADTRP, ATP6V1G3
Column: DataSheet1.xlsx-Supplementary_Table_6-TYPE_A_INTERCALATED_CELL

Genes (46): C12orf75, PTGER3, OXCT1, HEPACAM2, UAP1, RHCG, ATP6V0A4, TMEM213, ADGRF5, ERLN, ATP6V1A, SLC4A1, DMRT2, SRARP, ADTRP, ARHGAP18, CLNK, GRB14, DHRS7, ARL4D, LGALS3, ATP6V0D2, TBC1D14, SCIN, RCAN2, APOC1, FOXI1, RACGAP1, CDA, PLCG2, ATP6V1G3, EPS8, SDC2, IGFBP5, ATP6V1C2, PACRG, FGF7, PLAAT4, SLC26A7, IL18, FAM24B, MSI2, ATP6V1B1, GMPR, STAP1, SLC25A39
Column: DataSheet1.xlsx-Supplementary_Table_6-INTERCALATED_CELL

Genes (48): SAMSN1, IGFBP2, CLDN7, MNS1, DEGS2, AQP2, ST6GAL1, AVPR2, PFKFB3, PPFIBP1, SCCPDH, LHX1, NTN4, FXYD4, FOLR1, CDH16, EYA4, ARG2, STC1, FGL2, GATA3, S100A1, TACSTD2, CLU, ELF5, SCNN1G, CLDN8, KRT19, CDH1, PTGS1, AQP3, HMGCS2, ID1, TSPAN1, TPM4, SPTBN2, NUPR1, SCNN1B, PTGER1, HS6ST1, HSD11B2, PIK3C2G, CTSH, L1CAM, MMP7, ABCB1, WFDC2, AKR1B1
Column: DataSheet1.xlsx-Supplementary_Table_6-PRINCIPAL_CELL

Genes (46): GOLM1, WDR72, KRT7, ANGPTL1, MAG, CERS4, GPRC6A, FOXI1, TLDC2, NTRK1, SLC4A9, CLNK, PLCG2, CA8, RNF152, CHST2, HEPACAM2, CLCNKA, ATP6V1B1, RARRES2, HMX2, CLCNKB, TSPAN8, CA12, ATP6V0A4, KRTAP5-8, ATP6V1C2, GPSM2, BCO2, WFDC2, SDC2, SLC26A4, IQGAP2, SLC43A2, TMEM213, INSRR, SLC35F3, MMD, SMIM24, NCCRP1, DGKI, IL18, COL6A1, PTGFR, ATP6V1G3, ATP6V0D2
Column: DataSheet1.xlsx-Supplementary_Table_6-TYPE_B_INTERCALATED_CELL

Genes (91): CSRNP2, HYCC2, SERPING1, SCML1, JAK2, EMC7, PSME2, IFIT2, FCGR1A, CXCL9, APOBEC3A, RHBDF2, CCL8, STAT1, IFIT3, XKR8, SP140, IRF1, CUL1, MDK, RMC1, MUC1, SLC6A12, WDFY1, APOL3, ANKRD22, ELF4, VAMP5, PSMB9, GBP5, GBP1, CD274, PARP3, BTN3A3, CRYAB, COLQ, PATL1, NFIX, TIFA, WARS1, EAF1, PPARGC1B, PTPN1, MATK, AIM2, ASCL2, PSMB10, GBP4, BPI, PRRX1, FEM1C, OCSTAMP, LAP3, ETV7, TAP1, CTRL, REC8, SLCO4A1, GCH1, PLAAT4, APOL6, PLEKHO1, MAP3K7CL, HLA-G, PARP14, GBP2, EDN1, BTN3A1, STX11, AKIRIN2, ZBTB43, RCN1, ITGB7, HAPLN3, BATF2, APOL2, CD38, SLAMF7, TMEM140, SSPN, ELMO2, IL27, XRN1, ZNFX1, GPC4, HLA-E, CALHM6, SNX10, UBE2L6, CXCL10, CFB
Column: DataSheet1.xlsx-Supplementary_Table_7-IFNg

Genes (90): SLC9A1, MANBAL, NFE2L1, MT2A, HLA-F, IKBKE, CCL5, PTGES, FTH1, EXOG, TNIP1, USP13, RCN1, ATG2A, ADGRA2, TSPAN3, CLCN7, GCH1, CA12, C1QTNF1, TMEM205, CLEC4D, LAT, CD38, SRGN, MTF1, TNFAIP6, DRAM1, SLC1A3, CYP27B1, CDC42EP5, HLA-A, CEP350, NFS1, SPARC, SELENOM, STOM, FAM20A, PPP1R18, ALOX15B, GRAMD1A, CFB, PARP3, PLAGL2, PARP10, ZSWIM4, SIK3, NKG7, MAP1LC3A, TRAF3IP2, SLC3A2, APOL3, ADAMDEC1, MYPOP, PTPN1, RHBDF2, TUBE1, MT1G, GYPC, MT1X, NADK, MPZL1, MT1F, BAZ1B, CD82, CRISPLD2, MT1H, YARS1, IL2RA, FYN, ZNF281, DTX2, PCNX1, MT1E, PNKD, RASGRP1, MRPS6, SLC5A3, MT1A, ADARB1, G0S2, MMP9, CTTN, CFLAR, TMEM132A, GPR84, LAD1, PTPRF, LAMB3, ACO1
Column: DataSheet1.xlsx-Supplementary_Table_7-TNF

Genes (94): RASD2, METRNL, VMO1, PIP, PGS1, VXN, IVNS1ABP, TGFA, SLC16A10, TFPI, VNN2, STAT4, MALT1, CXCL5, COL23A1, ARHGAP20, CSF2, BAIAP2, ZZEF1, SPTLC3, IGFBP4, PKIB, SIDT1, FUZ, PLEKHG2, CABLES1, NUP214, DPP4, EPAS1, THBS1, ZNF613, PDE4B, RDH10, HIF1A, PLPP1, CXCL1, TTYH3, ATP6V0E1, PBLD, UBXN2A, SLC35B4, FCMR, CTHRC1, SLC26A1, MS4A7, VTN, SLC25A20, FCAMR, HMGB3, PDK4, SERPINB2, PIM2, ABHD6, CD79B, SRGN, STMN1, CEMIP, HS3ST1, PPBP, SATB1, MAP1LC3C, ARL4C, TFRC, ERRFI1, CXCL2, RBP1, CXCR5, CCL23, SLC25A44, EMILIN2, HSDL2, IL18RAP, CD79A, PDE1B, PCSK5, FCRL3, CD19, WIPI1, CTSL, OCRL, RHOBTB3, GNG11, LRP5, RUNX3, ZSCAN9, KITLG, CCL18, ANKRD9, TMEM127, SYTL3, IL18R1, SERINC2, TIMP1, ADGRE3
Column: DataSheet1.xlsx-Supplementary_Table_7-PGE2

Genes (97): ESPNL, SYT17, EPN2, ST6GAL1, RASL10A, CRH, CAMK1D, BCAR3, ALDH5A1, MCUR1, DAGLA, HOMER2, PELP1, CCL22, SLA, EGLN3, TPM2, ITM2C, PALLD, ERI1, HES6, IRF4, CAVIN1, MAP1A, DUOX1, CBR3, DHRS11, WNT5A, ACOT7, ASCL2, RAB33A, HARS2, RRP1B, RAP1GAP, JADE1, ETV6, KIAA1671, FZD2, FOXN3, DUOXA1, ALOX15, DHRS2, DENND1B, FOXQ1, MAOA, GALNT18, NAGPA, IGF2BP2, CTNNAL1, TTC9C, FCER2, RAB40B, INF2, GALNT12, HLX, PPP1R14A, IL1R2, HYCC1, CCL17, IL1R1, CCL15, SOX8, GPD1L, CD209, AUH, DTNA, GFRA2, XPNPEP2, WNT5B, PFKP, CCNH, CDR2L, C1orf54, NMNAT3, ZNF366, ARV1, MMP12, MAL, FCER1A, BATF3, CLIC2, ANKRD20A1, KRT17, CKB, RTKN, SCIMP, ITPRIPL1, ARHGAP10, CERK, RAMP1, PPM1F, CCL26, SUCNR1, SOCS1, GOLGA8B, GOLGA8A, SHPK
Column: DataSheet1.xlsx-Supplementary_Table_7-IL4

Genes (63): GADD45G, TCEAL3, FCGR3A, CORO2A, KRT77, NUPR1, SPOCD1, TMEM127, DPP4, S100P, GCHFR, SPATA2L, CDK9, FAM219B, ZNF16, KCNQ1, BEX3, PRKRIP1, IL17RB, PCOLCE2, CTSG, CTRL, RMDN3, SLC16A5, EAF1, BOK, DPEP3, TP53I13, ZNF687, RBP1, CCDC106, TCN1, ABCF1, SREK1, SIL1, ADAMTSL4, TREM2, PIP, CCDC92, HCFC1R1, PCSK5, ANXA11, TNNT1, GPRIN3, AGRP, RILPL1, BPIFB4, CAT, RBP3, APOC1, CPE, SEZ6L2, RNF126, CLEC7A, VCF2, NRP2, C10orf71, CDCA4, CEACAM1, ZNF668, FABP3, VEGFB, SHPK
Column: DataSheet1.xlsx-Supplementary_Table_7-IL10

Genes (89): RGS10, PROC, UQCRH, RAB33A, LGALSL, RASL10A, ZNF808, MAOA, KCNQ1, CLYBL, HOMER2, ST13, NFX1, C1orf54, IGF2BP2, SLC39A10, ZNF16, EGLN3, NMD3, ZNF317, CALHM1, SOCS1, IL1R1, ACOT7, SCIMP, DTNA, GPD1L, CRH, PPM1F, BOD1, CDR2L, INF2, ESPNL, FOXQ1, CAVIN1, SYT17, CERK, ASCL2, RAP1GAP, ALDH5A1, SLC30A4, HCFC1R1, GOLGA8B, GALNT18, CTNNAL1, RRP1B, TTC9C, RPL14, TSKU, C1orf50, ITPRIPL1, PLCB1, XPNPEP2, EGR3, MRPL55, DENND1B, TMT1A, ADAM12, EPN2, BLOC1S5, TPM2, IL1R2, CBR3, ALOX15, ERI1, FCER2, RTKN, RAB40B, C19orf12, DENND4C, SHPK, SOX8, RHCE, PALLD, APPL1, GK2, NMNAT3, CYLC2, PPP1R14A, KRT17, ADO, ISYNA1, AHNAK2, NFIL3, BATF3, ABAT, ETV6, PPP1R16A, DHRS11
Column: DataSheet1.xlsx-Supplementary_Table_7-IL13

Paper: PMC12586191
